Paper: PMC6728075
Source: Rummagene, which extracts columns of genes from supplementary tables. Genes are given as human symbols even where the study used another organism, and not in the table's order.

Column: pone.0222081.s009.docx-0-Acute_inflammation
Caption: under-expressed genes with respect to immune function, inflammation, infection and disease, are listed in **S8 Table**  Top 10 most significantly over- and under-expressed DEGs associated to each responses and diseases.(DOCX)  Click here for additional data file
Genes (29): ADAMTS12 ARRB1 BIRC3 BPI C3 CCL5 CD40 CFB CLDN8 CX3CL1 CXCL6 CXCL8 CYP26A1 ECM2 ENPP1 F5 FST IL12RB2 IL1A KITLG KRT5 LGALS9 LOX PTHLH TCN1 TIMP3 TMEM37 TNF TNXB

Column: pone.0222081.s009.docx-0-Innate_immune
Genes (31): ATP6V1B1 BCL2A1 BPI C3 CCL5 CTSC CX3CL1 CXCL3 CXCL6 CXCL8 ENPP1 F5 FGF13 FGFR2 IL12RB2 KITLG KMO KRT5 LGALS9 LOX MUC13 PCTP PEG10 PLXDC2 PTHLH RGS6 SLC5A5 TCN1 TIMP3 TNF TSPAN7

Column: pone.0222081.s009.docx-0-Embryo_implantation
Genes (33): C3 CCN2 CD40 CFB CST3 CTSC CX3CL1 CXCL8 CXCR4 CYP26A1 DKK2 ENPP1 F5 FGFR2 FLT1 FST GPX3 IL1A IL1B IL1R1 KITLG KRT5 LGALS3 LOX MMP13 PLAT PTHLH SLC2A3 SLC5A5 TIMP3 TNF TNXB TSPAN7

Column: pone.0222081.s009.docx-0-Immune_tolerance_in_pregnancy
Genes (34): AKR1B1 BCL2A1 C3 CAV1 CCL5 CD40 CLDN8 CTSC CX3CL1 CXCL3 CXCL6 CXCL8 CYP26A1 DYNC2I1 ENPP1 F5 FLT1 FST IL1A IL1B IL1R1 KMO KRT5 LGALS9 LOX PLAT PPARGC1A PTHLH SLC2A3 SLC40A1 SLC5A5 TIMP3 TNF TNXB

Column: pone.0222081.s009.docx-0-Allergy
Genes (34): ARRB1 BPI C3 CCL5 CLDN8 CTNNA3 CTSC CX3CL1 CXCL3 CXCL6 CXCL8 CYP26A1 F5 FGF13 FGFR2 FST IL12RB2 IL1A IL1R1 KITLG KRT18 LGALS3 LGALS9 LOX MUC13 ODAD1 PKD2L1 PTHLH RASL11B RGS6 TMEM37 TMPRSS2 TNF TSPAN7

Column: pone.0222081.s010.docx-0-Over-expressed_genes_1
Caption: **S9 Table**  List of the top 100 over-expressed and under-expressed transcripts in bEEC after challenged with LPS.(DOCX)  Click here for additional data file
Genes (90): AGR2 AQP9 ARRB1 BCL2A1 BHLHE41 BIRC3 C3 CCL5 CD40 CDH26 CEACAM1 CFB CST3 CTSC CX3CL1 CXCL3 CXCL6 CXCL8 CXCR4 CYRIA DUSP10 EPHB2 FAM3B GBP4 GPRIN3 GPX3 HAS1 HS3ST1 HSD11B1 HSH2D IFI27 IFI44 IFI44L IFI6 IKBKE IL1A IL1B IL6 ISG15 KCNK12 KLK10 LGALS9 LTB MMP13 MUC13 MX1 MX2 NPNT NT5DC4 OLFML2A PAPSS2 PDZK1IP1 PIGR PKD2L1 PLAC8 PLAT PLAU PLEKHS1 PTGS2 PTPRZ1 RND1 RSAD2 S100A12 S100A9 SCNN1D SEMA4B SLC28A3 SLC5A5 SLC5A8 SLC6A14 SOD2 SPTSSB STRC TCN1 TFF3 TGM2 TIMP2 TMEM45B TMPRSS2 TMPRSS6 TNF TNFAIP3 TNFRSF11B TNFRSF9 TNFSF10 UNC45B VNN1 XDH ZBP1 ZC3H12A

Column: pone.0222081.s010.docx-0-Under-expressed_genes_1
Caption: **S9 Table**  List of the top 100 over-expressed and under-expressed transcripts in bEEC after challenged with LPS.(DOCX)  Click here for additional data file
Genes (96): ADAMTS12 ADGRL3 AKAP6 ALDH3B2 ALK ATP6V1B1 ATRNL1 BCAS1 BPI CALHM2 CCN2 CDH6 CLDN10 CLDN8 CTNNA3 CYP26A1 DDR2 DKK2 DSEL ECM2 EMCN ENPP1 EVC F5 FBP2 FER1L6 FGF13 FGFR2 FLT1 FNDC4 FST GNG2 HKDC1 IFITM10 IL12RB2 IL1R1 INA ITGA7 KCNH7 KCNJ15 KITLG KMO KRT5 LAMA1 LOX LYST LZTS1 MACC1 MAMDC2 MLXIPL NUDT4 NYAP1 OSTN PALMD PCTP PEG10 PLAC8 PLCXD1 PLXDC2 PRRX1 PRSS35 PTHLH PTPRD RAPSN RASL11B RENBP RGS6 RIPOR2 SAT2 SCRN1 SFTA2 SLC14A1 SLC25A15 SLC37A2 SLC40A1 SLCO3A1 SLCO5A1 SNED1 SNPH SORBS1 SPHK1 SPNS2 SYTL2 TAGLN3 TCF7 THSD7A TIMP3 TMEM236 TMEM37 TNXB TRIM31 TSPAN7 VEPH1 VWA3B VWA5B1 ZNF697
